Source: Rummagene, which extracts columns of genes from supplementary tables. Genes are given as human symbols even where the study used another organism, and not in the table's order.

Genes (5): CACNA1C CALM2 KCNH2 KCNQ1 SCN5A
Column: kcj-56-1079-s001.xls-kcj-56-1079-s001-Unnamed_1

Genes (14): AKAP9 ANK2 CACNA1C CACNB2 CALM2 CTNNA3 DSG2 DSP KCNH2 KCNJ2 KCNJ5 KCNQ1 SCN5A TMEM43
Column: kcj-56-1079-s003.xls-kcj-56-1079-s003-Unnamed_2

Paper: PMC13785855
